Gene lists read by software from the paper's tables and supplementary files (Rummagene). Names were converted to human gene symbols, whatever the organism studied; row order is not kept.

Genes (22): SSH1 RNASEH2B EWSR1 POMP TLR1 RAG1 NIPBL NPC1 NDUFB11 MSH2 PTCH2 LMNA PDE11A TAT KITLG MAP2K1 PLCG2 SDHB KRT2 SMPD1 KRT85 SLC2A10
Column: Data_Sheet_2.docx-8-Genes_involved_in_the_panel_6
Caption: have been deposited in Leiden Open Variation Database (LOVD) (see LOVD Individual IDs in **Supplementary Table S1**)  Click here for additional data file

Genes (21): KRT4 MSH6 PDGFRA NECTIN1 NLGN4X SDHD TBXA2R PLEC PORCN NPC2 ST14 KL PTEN KRT86 EXPH5 SNAI2 TLR5 MAP2K2 SLC39A13 RAG2 LMX1B
Column: Data_Sheet_2.docx-8-Genes_involved_in_the_panel_7
Caption: have been deposited in Leiden Open Variation Database (LOVD) (see LOVD Individual IDs in **Supplementary Table S1**)  Click here for additional data file

Genes (21): TEK SNAP29 TMC6 RPL21 NLRC4 NECTIN4 MBTPS2 MSX1 PTPN11 NRAS PDGFRB RBPJ KRT9 PRKAR1A FAM111B STAT1 SLC39A4 SERPINB7 KLLN PLOD1 KRT5
Column: Data_Sheet_2.docx-8-Genes_involved_in_the_panel_8
Caption: have been deposited in Leiden Open Variation Database (LOVD) (see LOVD Individual IDs in **Supplementary Table S1**)  Click here for additional data file

Genes (21): NEU1 KRT6A RECQL4 MC1R SERPINB8 SNRPE LAMA3 MUTYH LPAR6 STAT3 NLRP1 PTPN6 SLC45A2 NSDHL TMC8 PRKDC PEX7 KRAS RSPO1 PMS2 FBLN5
Column: Data_Sheet_2.docx-8-Genes_involved_in_the_panel_9
Caption: have been deposited in Leiden Open Variation Database (LOVD) (see LOVD Individual IDs in **Supplementary Table S1**)  Click here for additional data file

Genes (20): SBDS TRAF3IP2 C4A IL21R CFH DNMT3B WDR35 TNFRSF10B TUBG1 ACP5 TINF2 NOP10 PRKCD ZNF750 ITGB2 CD40LG MAGT1 BLM FPR1 SP110
Column: Data_Sheet_2.docx-9-Genes_involved_in_the_panel
Caption: have been deposited in Leiden Open Variation Database (LOVD) (see LOVD Individual IDs in **Supplementary Table S1**)  Click here for additional data file

Genes (20): FADD PIK3CD ADAR STAT2 SH2D1A WNT10A TMC8 KRAS TWIST2 CFHR3 GFI1 PSTPIP1 NCF4 IL36RN C1QA RNF113A CD79A CD19 TYK2 TNXB
Column: Data_Sheet_2.docx-9-Genes_involved_in_the_panel_1
Caption: have been deposited in Leiden Open Variation Database (LOVD) (see LOVD Individual IDs in **Supplementary Table S1**)  Click here for additional data file

Genes (19): WRAP53 PMS2 IRAK4 UNC93B1 CYBA TYR IFNG CD8A C1R FCN3 AK2 STIM1 TP53 NHP2 SLC35C1 LIG4 TNFRSF1A CD3D RNF168
Column: Data_Sheet_2.docx-9-Genes_involved_in_the_panel_2
Caption: have been deposited in Leiden Open Variation Database (LOVD) (see LOVD Individual IDs in **Supplementary Table S1**)  Click here for additional data file

Genes (19): LYST IL1RN TICAM1 WRN TYRP1 ITCH ATM SAMHD1 CFD CD40 C3 DKC1 FOXP3 NOD2 SMARCAL1 PRF1 VPS13B TRAF3 TP63
Column: Data_Sheet_2.docx-9-Genes_involved_in_the_panel_3
Caption: have been deposited in Leiden Open Variation Database (LOVD) (see LOVD Individual IDs in **Supplementary Table S1**)  Click here for additional data file

Genes (19): UROD ELANE XPA ADA ORAI1 STAT1 CD59 NCF2 SERPING1 TRAF3IP2 TMC6 PSMB8 BTK GATA2 C5 JAK3 TTC7A IL2RG CFHR2
Column: Data_Sheet_2.docx-9-Genes_involved_in_the_panel_4
Caption: have been deposited in Leiden Open Variation Database (LOVD) (see LOVD Individual IDs in **Supplementary Table S1**)  Click here for additional data file

Genes (19): PLCG2 XPC AIRE UROS UNC13D ICOS C1QC CD81 CFHR5 RNASEH2C TNFRSF13C TRAF6 IL7R LCK FASLG CD27 STAT5B NFKBIA SLC29A3
Column: Data_Sheet_2.docx-9-Genes_involved_in_the_panel_5
Caption: have been deposited in Leiden Open Variation Database (LOVD) (see LOVD Individual IDs in **Supplementary Table S1**)  Click here for additional data file

Genes (18): TREX1 LRBA ISG15 SLC46A1 USB1 APOL1 THBD RTEL1 DCLRE1C CD3G IFNGR2 FOXN1 C2 NLRP3 POLE CFB TNFSF12 XYLT1
Column: Data_Sheet_2.docx-9-Genes_involved_in_the_panel_6
Caption: have been deposited in Leiden Open Variation Database (LOVD) (see LOVD Individual IDs in **Supplementary Table S1**)  Click here for additional data file

Genes (19): ITK TLR3 MALT1 C4B DOCK8 TRPV3 PRKDC XYLT2 TREX1 ACTB CFHR1 IL2RA VPS33B NRAS SPINK5 SEMA3E CD46 BLNK G6PC3
Column: Data_Sheet_2.docx-9-Genes_involved_in_the_panel_7
Caption: have been deposited in Leiden Open Variation Database (LOVD) (see LOVD Individual IDs in **Supplementary Table S1**)  Click here for additional data file

Genes (19): NFKB2 TSC1 CFHR4 TNFRSF13B PTPRC AICDA SH3BP2 C1QB PIK3R1 CD79B CD247 ZEB1 HAX1 IL6 LAMTOR2 STAT3 UNC119 VSX1 FAS
Column: Data_Sheet_2.docx-9-Genes_involved_in_the_panel_8
Caption: have been deposited in Leiden Open Variation Database (LOVD) (see LOVD Individual IDs in **Supplementary Table S1**)  Click here for additional data file

Genes (19): FERMT3 CEBPE RPSA AP3B1 IRF8 IFNGR1 C1S TNFRSF4 SLC37A4 TSC2 ZMPSTE24 UNG LPIN2 CYBB NLRP12 CD3E PNP WDR19 STK4
Column: Data_Sheet_2.docx-9-Genes_involved_in_the_panel_9
Caption: have been deposited in Leiden Open Variation Database (LOVD) (see LOVD Individual IDs in **Supplementary Table S1**)  Click here for additional data file

Genes (19): AQP2 SLC4A1 SLC24A1 FSCN2 IKBKB RNASEH2B OCRL VPS45 GP1BA OPN1MW CLEC7A UMOD ABCA4 IL12B TAP1 CASP10 CTNS RFX5 AIPL1
Column: Data_Sheet_2.docx-10-Genes_involved_in_the_panel
Caption: have been deposited in Leiden Open Variation Database (LOVD) (see LOVD Individual IDs in **Supplementary Table S1**)  Click here for additional data file

Genes (18): LZTFL1 SLC12A3 IL10 MVK C6 KLHL7 TERT RAX2 SLC34A1 XIAP KCNA1 MASP2 CDHR1 CLCN5 CTSC WNK4 CACNA1F TTLL5
Column: Data_Sheet_2.docx-10-Genes_involved_in_the_panel_1
Caption: have been deposited in Leiden Open Variation Database (LOVD) (see LOVD Individual IDs in **Supplementary Table S1**)  Click here for additional data file

Genes (17): RFXAP DMP1 REN CARD11 SHH AHI1 FLVCR1 PDE6A RAC2 GNAT1 CLCNKB IL17F CFI OPN1LW C8B MRE11 SLC5A2
Column: Data_Sheet_2.docx-10-Genes_involved_in_the_panel_2
Caption: have been deposited in Leiden Open Variation Database (LOVD) (see LOVD Individual IDs in **Supplementary Table S1**)  Click here for additional data file

Genes (18): KIF7 SLC22A12 IGLL1 KCNJ10 NBN RAB28 ENPP1 STXBP2 TBX1 CORO1A CLDN16 CIITA RBCK1 LRP5 RDH5 BSND CDH23 TTC8
Column: Data_Sheet_2.docx-10-Genes_involved_in_the_panel_3
Caption: have been deposited in Leiden Open Variation Database (LOVD) (see LOVD Individual IDs in **Supplementary Table S1**)  Click here for additional data file

Genes (15): PCYT1A CNNM2 IL10RB TRPM6 MASP1 GDF6 CARD9 RNASEH2A WIPF1 ADAM9 SLC7A14 SEMA4A TAPBP MUC1 IKZF1
Column: Data_Sheet_2.docx-10-Genes_involved_in_the_panel_4
Caption: have been deposited in Leiden Open Variation Database (LOVD) (see LOVD Individual IDs in **Supplementary Table S1**)  Click here for additional data file

Genes (17): C8A RAB27A TSPAN12 LRIT3 ZBTB24 UCHL1 MEFV SLC12A1 RDH12 FXYD2 TCN2 CCDC28B MTHFD1 CASR PRPH2 WNK1 CSF2RA
Column: Data_Sheet_2.docx-10-Genes_involved_in_the_panel_5
Caption: have been deposited in Leiden Open Variation Database (LOVD) (see LOVD Individual IDs in **Supplementary Table S1**)  Click here for additional data file

Genes (16): SDCCAG8 SLC38A8 PHEX GDF3 C9 CHD7 ABHD12 SLC4A4 ARL2BP IL12RB1 PCDH15 RFXANK CUL3 STX11 CASP8 RAG2
Column: Data_Sheet_2.docx-10-Genes_involved_in_the_panel_6
Caption: have been deposited in Leiden Open Variation Database (LOVD) (see LOVD Individual IDs in **Supplementary Table S1**)  Click here for additional data file

Genes (17): IKBKG TAP2 LRAT TRPM1 CXCR4 TBK1 AVPR2 RD3 MYD88 SLC1A1 CEP41 TULP1 EGF COLEC11 WAS CC2D2A KCNJ1
Column: Data_Sheet_2.docx-10-Genes_involved_in_the_panel_7
Caption: have been deposited in Leiden Open Variation Database (LOVD) (see LOVD Individual IDs in **Supplementary Table S1**)  Click here for additional data file

Genes (17): PAX6 IL17RA IL10RA ZAP70 ABCB6 GPR179 ARL13B FZD4 SLC25A4 MCM4 CARD14 C7 SCNN1A KLHL3 CLDN19 SLC7A7 RHOH
Column: Data_Sheet_2.docx-10-Genes_involved_in_the_panel_8
Caption: have been deposited in Leiden Open Variation Database (LOVD) (see LOVD Individual IDs in **Supplementary Table S1**)  Click here for additional data file

Genes (17): SCNN1G CEP290 C8G TUBA8 SLC2A2 CR2 MS4A1 NCF1 CA2 LCA5 CACNA2D4 CFP FGF23 RBP3 MAK TCF3 RAG1
Column: Data_Sheet_2.docx-10-Genes_involved_in_the_panel_9
Caption: have been deposited in Leiden Open Variation Database (LOVD) (see LOVD Individual IDs in **Supplementary Table S1**)  Click here for additional data file

Genes (19): RS1 BBS1 POLG2 PDE6B RAD51C SOX2 PRPF8 TCTN3 EYS BBS5 AARS2 DOCK6 PDZD7 ABCC9 TMEM138 KRT18 GUCA1A INPP5E IFT27
Column: Data_Sheet_2.docx-11-Genes_involved_in_the_panel
Caption: have been deposited in Leiden Open Variation Database (LOVD) (see LOVD Individual IDs in **Supplementary Table S1**)  Click here for additional data file

Genes (18): CRB1 CISD2 MYO7A TMEM237 RPGRIP1 KCNV2 CACNA2D1 NEU1 RP1 SALL2 NPHP1 WFS1 CACNA1C NRL RGR USH1C SYNM GHRL
Column: Data_Sheet_2.docx-11-Genes_involved_in_the_panel_1
Caption: have been deposited in Leiden Open Variation Database (LOVD) (see LOVD Individual IDs in **Supplementary Table S1**)  Click here for additional data file

Genes (19): ABCC6 KRAS SNRNP200 BBS4 OPA1 DNAJC19 TMEM126A POLG IDH3B RAD21 PDE6H TRIM32 BBIP1 GRM6 CFAP418 DPP6 PRPF3 TCTN1 WHRN
Column: Data_Sheet_2.docx-11-Genes_involved_in_the_panel_2
Caption: have been deposited in Leiden Open Variation Database (LOVD) (see LOVD Individual IDs in **Supplementary Table S1**)  Click here for additional data file

Genes (18): CNNM4 ZNF513 GLA RPGR CACNA1S MKS1 RRM2B ROM1 UNC119 GHR ELOVL4 SYNE2 CIB2 WDPCP NEK1 IMPG2 NMNAT1 PRPF6
Column: Data_Sheet_2.docx-11-Genes_involved_in_the_panel_3
Caption: have been deposited in Leiden Open Variation Database (LOVD) (see LOVD Individual IDs in **Supplementary Table S1**)  Click here for additional data file

Genes (18): TMEM231 TBX1 DPM3 KMT2D NR2F1 KCNJ13 POC1B GRK1 LAMA4 BBS2 HARS1 ABCA4 ARL6 RAB23 PDE6G SAG BEST1 TIMP3
Column: Data_Sheet_2.docx-11-Genes_involved_in_the_panel_4
Caption: have been deposited in Leiden Open Variation Database (LOVD) (see LOVD Individual IDs in **Supplementary Table S1**)  Click here for additional data file

Genes (18): RLBP1 PROM1 CYP4V2 RPE65 GJC2 OFD1 MKKS TOPORS SYNE1 ZNF423 CNGB1 VSX2 NEBL NFU1 CERKL NEK2 CACNA1H CPLANE1
Column: Data_Sheet_2.docx-11-Genes_involved_in_the_panel_5
Caption: have been deposited in Leiden Open Variation Database (LOVD) (see LOVD Individual IDs in **Supplementary Table S1**)  Click here for additional data file

Genes (18): ADGRV1 PUF60 STRA6 IMPDH1 BBS12 TIMM8A LAMA2 PRPF4 BBS9 PDE6D CNOT9 GUCY2D RAI1 ABCA3 CABP4 DNA2 DPM1 KIZ
Column: Data_Sheet_2.docx-11-Genes_involved_in_the_panel_6
Caption: have been deposited in Leiden Open Variation Database (LOVD) (see LOVD Individual IDs in **Supplementary Table S1**)  Click here for additional data file

Genes (18): RIMS1 CACNA1F FAM161A TACO1 MERTK IQCB1 ZNF408 CSPP1 RYR1 NF1 TMEM216 CNGA1 SURF1 NR2E3 GJA5 RP9 USH2A NDP
Column: Data_Sheet_2.docx-11-Genes_involved_in_the_panel_7
Caption: have been deposited in Leiden Open Variation Database (LOVD) (see LOVD Individual IDs in **Supplementary Table S1**)  Click here for additional data file

Genes (18): ABCA1 ABCD4 IKBKG GUCA1B PDE6C KIF11 BBS7 RAF1 TMEM67 PRCD BBS10 PCARE SPATA7 DOLK PITPNM3 NYX KRT8 TENM3
Column: Data_Sheet_2.docx-11-Genes_involved_in_the_panel_8
Caption: have been deposited in Leiden Open Variation Database (LOVD) (see LOVD Individual IDs in **Supplementary Table S1**)  Click here for additional data file

Genes (18): TAB2 NEXN DHDDS NBAS OPA3 CA4 RHO CACNA2D4 RPGRIP1L CLRN1 RP2 YAP1 CACNA1D PRPF31 CRX GJA1 NPHP4 USH1G
Column: Data_Sheet_2.docx-11-Genes_involved_in_the_panel_9
Caption: have been deposited in Leiden Open Variation Database (LOVD) (see LOVD Individual IDs in **Supplementary Table S1**)  Click here for additional data file

Genes (21): EEPD1 FLNC MYH8 ACACB RECQL4 ACTC1 MIB1 EHMT1 SCO2 DTNA SLC25A3 LIPC RBCK1 LARGE1 DSC2 RPS17 LPA LDLRAP1 FADD RPL15 ACADVL
Column: Data_Sheet_2.docx-12-Genes_involved_in_the_panel
Caption: have been deposited in Leiden Open Variation Database (LOVD) (see LOVD Individual IDs in **Supplementary Table S1**)  Click here for additional data file

Genes (21): HPGD CCBE1 NKX2-5 DYNC2I1 PEX5 TGFB3 CASR GNPTG NPC1 NOS2 CALM3 TRMU GLB1 GPIHBP1 POLD1 THBS1 ITGA2 TCTN3 TBX1 GNA12 NR3C1
Column: Data_Sheet_2.docx-12-Genes_involved_in_the_panel_1
Caption: have been deposited in Leiden Open Variation Database (LOVD) (see LOVD Individual IDs in **Supplementary Table S1**)  Click here for additional data file

Genes (20): DST SCNN1G RPS10 RBPJ LIPA LDLR ABO B3GAT3 ECE1 LAMP2 ACADS ANKRD1 MYH7B LMNA ACTB SLC25A20 ACVR2B EHBP1 RPL11 RASA1
Column: Data_Sheet_2.docx-12-Genes_involved_in_the_panel_2
Caption: have been deposited in Leiden Open Variation Database (LOVD) (see LOVD Individual IDs in **Supplementary Table S1**)  Click here for additional data file

Genes (20): GNPTAB TRIM63 PNPLA3 CST3 GPD1L CBS WDR35 COL3A1 TGFB2 TCF21 THBD CASQ2 PEX2 GNA11 NIPBL NOS1AP CALM2 CD40 NOTCH3 NR2F2
Column: Data_Sheet_2.docx-12-Genes_involved_in_the_panel_3
Caption: have been deposited in Leiden Open Variation Database (LOVD) (see LOVD Individual IDs in **Supplementary Table S1**)  Click here for additional data file

Genes (21): RBM8A RIT1 ACVR1C FN1 SCNN1B B3GALT6 DSP RPL5 ELAC2 ABCG8 ACADM EGLN2 FAM167A RANGRF LDB3 LMF1 SLC22A5 ANK2 DYRK1B ACTA2 LIAS
Column: Data_Sheet_2.docx-12-Genes_involved_in_the_panel_4
Caption: have been deposited in Leiden Open Variation Database (LOVD) (see LOVD Individual IDs in **Supplementary Table S1**)  Click here for additional data file

Genes (21): NPPA ITPKC TCAP GMPPB CALM1 NOTCH2 WDPCP COL1A2 CD36 GPD1 TGFBR3 NODAL CSRP3 TALDO1 TFAP2B GNB3 GRN CASQ1 HRAS CBL TRIM37
Column: Data_Sheet_2.docx-12-Genes_involved_in_the_panel_5
Caption: have been deposited in Leiden Open Variation Database (LOVD) (see LOVD Individual IDs in **Supplementary Table S1**)  Click here for additional data file

Genes (21): EIF4B FAM114A2 LIPI RPL35A ACAD9 ABCG5 DSG2 LCAT MYL2 LGALS2 FMO3 ANGPTL4 ACTN2 DYNC2H1 EGLN1 RGS5 LPL B3GALNT2 MKKS RBM20 ACTA1
Column: Data_Sheet_2.docx-12-Genes_involved_in_the_panel_6
Caption: have been deposited in Leiden Open Variation Database (LOVD) (see LOVD Individual IDs in **Supplementary Table S1**)  Click here for additional data file

Genes (21): NOTCH1 NOD2 GNAS NPHP3 COL1A1 TET2 GRIP1 TBX5 GPC3 CAV3 TGFBR2 POLG2 CASP3 NRAS CACNB2 CD163 GLMN ITM2B CSF2RA HPS4 PEX7
Column: Data_Sheet_2.docx-12-Genes_involved_in_the_panel_7
Caption: have been deposited in Leiden Open Variation Database (LOVD) (see LOVD Individual IDs in **Supplementary Table S1**)  Click here for additional data file

Genes (21): FAH FLT1 MID1 SDCCAG8 EIF2AK4 DSE RPS19 LBR SLC25A4 ACAD8 LPIN1 LIPG ACTG1 RPL26 RBM10 RET LEFTY2 ACE MYH9 DVL1 EFEMP2
Column: Data_Sheet_2.docx-12-Genes_involved_in_the_panel_8
Caption: have been deposited in Leiden Open Variation Database (LOVD) (see LOVD Individual IDs in **Supplementary Table S1**)  Click here for additional data file

Genes (21): HPS1 NPC2 TGFBR1 NR3C2 ITGB3 TERT CALR3 POLG GPX4 TBX20 GPAM THOC6 NKX2-6 CAV1 GNAI2 GLI3 WFS1 CCND1 NOS3 PEX6 TRNT1
Column: Data_Sheet_2.docx-12-Genes_involved_in_the_panel_9
Caption: have been deposited in Leiden Open Variation Database (LOVD) (see LOVD Individual IDs in **Supplementary Table S1**)  Click here for additional data file

Genes (21): AKAP10 SALL4 LRP8 SCN5A ACVRL1 ERCC6 RYR1 ADRB2 ALDH1A2 MED13L F12 SCN1B AMPD1 MEN1 RPS29 EPG5 LZTFL1 EVC ELOVL4 MAT2A AGPAT2
Column: Data_Sheet_2.docx-13-Genes_involved_in_the_panel
Caption: have been deposited in Leiden Open Variation Database (LOVD) (see LOVD Individual IDs in **Supplementary Table S1**)  Click here for additional data file

Genes (20): OLR1 TNNC1 TNXB TMEM43 TLL1 HLA-B CDKN2A CISD2 PCSK7 CETP GTPBP3 TRDN COG7 PDSS2 CD40LG PDGFC HBB NUBPL CHD7 HEXB
Column: Data_Sheet_2.docx-13-Genes_involved_in_the_panel_1
Caption: have been deposited in Leiden Open Variation Database (LOVD) (see LOVD Individual IDs in **Supplementary Table S1**)  Click here for additional data file

Genes (21): SCN4B ALB F9 ALMS1 MCU LRP6 SCN1A RPS28 AGL MAP2K2 ERCC4 MEGF8 AIP SALL1 ETFDH LYZ ADRB1 EPAS1 EYA4 ELN RRM2B
Column: Data_Sheet_2.docx-13-Genes_involved_in_the_panel_2
Caption: have been deposited in Leiden Open Variation Database (LOVD) (see LOVD Individual IDs in **Supplementary Table S1**)  Click here for additional data file

Genes (21): PDE8B NSDHL GYS1 GSN TNFSF4 OFD1 TPM2 CDKN1C HOXA1 CERS1 CFTR CHST3 TJP2 COA6 HAMP PDSS1 HLA-A HEXA PCCB TMEM127 TNNT3
Column: Data_Sheet_2.docx-13-Genes_involved_in_the_panel_3
Caption: have been deposited in Leiden Open Variation Database (LOVD) (see LOVD Individual IDs in **Supplementary Table S1**)  Click here for additional data file

Genes (21): EYA1 ADD1 LYRM7 MAP2K1 ALG10 AGXT MCOLN1 SCN10A AKT3 AGK F7 ERCC1 MGME1 MEFV ETFB RPS26 SACS EOGT SCN4A RPSA LRP5
Column: Data_Sheet_2.docx-13-Genes_involved_in_the_panel_4
Caption: have been deposited in Leiden Open Variation Database (LOVD) (see LOVD Individual IDs in **Supplementary Table S1**)  Click here for additional data file

Genes (21): HADHB PEX16 CDKN1B TMEM126A CHST14 PDE3A HJV NSD1 OCRL TNNT2 CEP290 COA5 TPM1 CFI HNF1A HDAC8 PCCA GYG1 TMPO TIRAP PDLIM3
Column: Data_Sheet_2.docx-13-Genes_involved_in_the_panel_5
Caption: have been deposited in Leiden Open Variation Database (LOVD) (see LOVD Individual IDs in **Supplementary Table S1**)  Click here for additional data file

Genes (21): ETFA ALG1 S100A12 EPOR ENG AGTR1 MEF2A ADAMTSL2 SBDS SCNN1A MGAT1 LTBP2 SCN3B F2 MC4R MAMLD1 RPS7 RPS24 AKT1 EVI5 AGA
Column: Data_Sheet_2.docx-13-Genes_involved_in_the_panel_6
Caption: have been deposited in Leiden Open Variation Database (LOVD) (see LOVD Individual IDs in **Supplementary Table S1**)  Click here for additional data file

Genes (21): CHRM2 PAX6 HFE GUSB CDC73 CEP19 TP63 OBSCN PDHA1 TMEM70 CFH HADHA HMGCR PDE11A CLCNKB TM6SF2 PEX1 TRIM32 TIMD4 TNNI3K HCN4
Column: Data_Sheet_2.docx-13-Genes_involved_in_the_panel_7
Caption: have been deposited in Leiden Open Variation Database (LOVD) (see LOVD Individual IDs in **Supplementary Table S1**)  Click here for additional data file

Genes (21): MFAP5 AKAP9 ANGPTL3 LZTR1 EPHX2 RPS6KA3 EVC2 ADA2 LTA ALDH2 MED25 F13A1 SARS2 ESCO2 SCN2B AGT MAX AFF4 EMD SCN9A RYR2
Column: Data_Sheet_2.docx-13-Genes_involved_in_the_panel_8
Caption: have been deposited in Leiden Open Variation Database (LOVD) (see LOVD Individual IDs in **Supplementary Table S1**)  Click here for additional data file

Genes (21): PALB2 CHKB HMBS HADH CFC1 COL18A1 HCCS TOPBP1 CD96 HEY2 TRIB1 RXYLT1 PET100 PDGFRA PCSK9 CITED2 GUCY1A1 TNNI3 CEP120 NUP155 TLR4
Column: Data_Sheet_2.docx-13-Genes_involved_in_the_panel_9
Caption: have been deposited in Leiden Open Variation Database (LOVD) (see LOVD Individual IDs in **Supplementary Table S1**)  Click here for additional data file

Genes (21): SFTPA2 MTHFR ANKS6 ARSB MUC5B COA8 FAT4 MLYCD ATP1B1 SH2B3 FGA MRE11 APOA5 ATPAF2 FANCC FGFR3 SEMA3A FIG4 MYF6 SLC12A4 SDHAF3
Column: Data_Sheet_2.docx-14-Genes_involved_in_the_panel
Caption: have been deposited in Leiden Open Variation Database (LOVD) (see LOVD Individual IDs in **Supplementary Table S1**)  Click here for additional data file

Genes (19): PHKG2 COL4A1 CPT1A PLA2G7 COX20 HSD11B2 TSFM PLOD1 COQ9 IGBP1 TTN PIGM VHL TXNRD2 COL6A1 IL23R PITX2 CRKL UQCRQ
Column: Data_Sheet_2.docx-14-Genes_involved_in_the_panel_1
Caption: have been deposited in Leiden Open Variation Database (LOVD) (see LOVD Individual IDs in **Supplementary Table S1**)  Click here for additional data file

Genes (21): APOE SERPIND1 ATM SELE SGCG SDHAF2 FGFR2 MYCN MPL FHOD3 FCGR2A MUC1 FASTKD2 APOA4 MRPS22 SLC12A3 MLXIPL ARMC5 ATP6V1B2 FLNB FANCA
Column: Data_Sheet_2.docx-14-Genes_involved_in_the_panel_2
Caption: have been deposited in Leiden Open Variation Database (LOVD) (see LOVD Individual IDs in **Supplementary Table S1**)  Click here for additional data file

Genes (20): COX15 CRELD2 HYLS1 IFT43 PIK3CA COQ4 PIGL TSC1 TXNL4A IL10 CRPPA PLN HRG VCP PHKA2 CPS1 PKP4 UQCRC2 COL5A2 TTC8
Column: Data_Sheet_2.docx-14-Genes_involved_in_the_panel_3
Caption: have been deposited in Leiden Open Variation Database (LOVD) (see LOVD Individual IDs in **Supplementary Table S1**)  Click here for additional data file

Genes (21): ARL6 ASCC3 MYBPC3 APOC3 ATP5F1E FHL2 FANCI MKS1 MPI SDHAF1 MYH7 SERPINC1 FBN2 APOA2 FLNA SDHD SLC12A1 MTTP SGCD MRPS16 FGFR1
Column: Data_Sheet_2.docx-14-Genes_involved_in_the_panel_4
Caption: have been deposited in Leiden Open Variation Database (LOVD) (see LOVD Individual IDs in **Supplementary Table S1**)  Click here for additional data file

Genes (20): CRELD1 PNPLA2 PIGT TTC19 PGM1 ISL1 PKP2 TRPM4 UQCRB COX14 COQ2 COL5A1 IKBKG HTRA1 VCL CPOX PLIN1 IFT27 TWIST1 PIGA
Column: Data_Sheet_2.docx-14-Genes_involved_in_the_panel_5
Caption: have been deposited in Leiden Open Variation Database (LOVD) (see LOVD Individual IDs in **Supplementary Table S1**)  Click here for additional data file

Genes (21): SKI SLC17A8 APOC2 SERPINA6 ASAH1 MYH6 SDHA FHL1 FGF12 SDHC FKTN MRPL44 ARHGAP31 SFTPD ATP5F1A FBN1 MTO1 MMACHC MVK APOA1 FANCE
Column: Data_Sheet_2.docx-14-Genes_involved_in_the_panel_6
Caption: have been deposited in Leiden Open Variation Database (LOVD) (see LOVD Individual IDs in **Supplementary Table S1**)  Click here for additional data file

Genes (20): TRPA1 COL4A3 IDS CREBBP PIGO HTR2B COL6A3 TSR2 PMM2 VPS13B UQCC3 PIEZO2 COX10 COX7B PLCE1 ELP1 TTR ISCU PKD1L3 USF1
Column: Data_Sheet_2.docx-14-Genes_involved_in_the_panel_7
Caption: have been deposited in Leiden Open Variation Database (LOVD) (see LOVD Individual IDs in **Supplementary Table S1**)  Click here for additional data file

Genes (21): SLC17A5 FH APP SHOC2 ARX FGD1 MYH11 MMAB MMUT ATP2A2 SEMA3E FANCD2 ATRX SDHB FKRP MRPL3 MTM1 SFTPC APOB FBLN2 AP1S1
Column: Data_Sheet_2.docx-14-Genes_involved_in_the_panel_8
Caption: have been deposited in Leiden Open Variation Database (LOVD) (see LOVD Individual IDs in **Supplementary Table S1**)  Click here for additional data file

Genes (20): HSD17B10 IDH2 PKD1 TSPYL1 IGHMBP2 TTPA CORIN PMFBP1 COL4A2 CRYAB COX6B1 CPT2 VKORC1 PLAT USB1 UQCC2 ILK PIGN COL6A2 PHYH
Column: Data_Sheet_2.docx-14-Genes_involved_in_the_panel_9
Caption: have been deposited in Leiden Open Variation Database (LOVD) (see LOVD Individual IDs in **Supplementary Table S1**)  Click here for additional data file

Genes (20): BBS2 SMAD6 B4GALT1 FUCA1 NDUFA1 MYOZ1 DES PROS1 SLC37A4 SNTA1 NDUFS1 BAZ1B JAG1 BSCL2 SOS2 GATA5 STAMBP GAA FRAS1 KCNQ1
Column: Data_Sheet_2.docx-15-Genes_involved_in_the_panel
Caption: have been deposited in Leiden Open Variation Database (LOVD) (see LOVD Individual IDs in **Supplementary Table S1**)  Click here for additional data file

Genes (20): MYLK KANSL1 PRDM16 BEST1 PPARA CYP17A1 PSEN1 DIS3L2 KCNH1 ZFHX3 SP110 C4A GBA1 BBS9 KCNJ2 KCNE1 NDUFS4 CUL3 CTC1 WNT3
Column: Data_Sheet_2.docx-15-Genes_involved_in_the_panel_1
Caption: have been deposited in Leiden Open Variation Database (LOVD) (see LOVD Individual IDs in **Supplementary Table S1**)  Click here for additional data file

Genes (19): NDUFAF5 BLM FTO DAG1 BBS12 NDUFAF2 SMAD4 SMPD1 DMD BANF1 CYP27A1 SPEG GCKR KCNJ8 NAGA FOXC1 PSMB8 FOXRED1 MYOT
Column: Data_Sheet_2.docx-15-Genes_involved_in_the_panel_2
Caption: have been deposited in Leiden Open Variation Database (LOVD) (see LOVD Individual IDs in **Supplementary Table S1**)  Click here for additional data file

Genes (20): NDUFB9 WNK4 GDF1 ZNF469 ZEB2 CYP11B1 IVD PRKAG2 PORCN KCNMB1 JUP SRI BRAF KCND3 PQBP1 CTSA DCHS1 PROC GATA4 G6PC3
Column: Data_Sheet_2.docx-15-Genes_involved_in_the_panel_3
Caption: have been deposited in Leiden Open Variation Database (LOVD) (see LOVD Individual IDs in **Supplementary Table S1**)  Click here for additional data file

Genes (20): SMAD3 MYL3 BBS7 NAA10 C2 BBS10 KCNJ1 KCTD7 DHCR7 GATAD1 FSCN2 KCNE5 SOX7 NDUFS3 PRSS1 BAG3 SOS1 FOXH1 SMC3 MYOM1
Column: Data_Sheet_2.docx-15-Genes_involved_in_the_panel_4
Caption: have been deposited in Leiden Open Variation Database (LOVD) (see LOVD Individual IDs in **Supplementary Table S1**)  Click here for additional data file

Genes (19): BLK NDUFAF4 POMT2 DLL4 XPNPEP3 KCNJ6 NDUFAF1 GCDH CYP11A1 KCNA5 CTNNA3 PPP1R17 BCS1L CYP24A1 PSMA6 ZMPSTE24 NDUFS7 JPH2 SPECC1L
Column: Data_Sheet_2.docx-15-Genes_involved_in_the_panel_5
Caption: have been deposited in Leiden Open Variation Database (LOVD) (see LOVD Individual IDs in **Supplementary Table S1**)  Click here for additional data file

Genes (20): MYO6 PTF1A WNK1 KCNK3 DCAF8 MYPN PRG4 BOLA3 GCLM SLMAP BBS1 SPRED1 BBS5 NDUFB3 FRZB G6PC1 FOXF1 SMC1A PRKG1 D2HGDH
Column: Data_Sheet_2.docx-15-Genes_involved_in_the_panel_6
Caption: have been deposited in Leiden Open Variation Database (LOVD) (see LOVD Individual IDs in **Supplementary Table S1**)  Click here for additional data file

Genes (19): B4GAT1 CYC1 SORT1 POPDC1 KCNE3 KCNA1 SOX2 PRRX1 DHCR24 JAK2 GATA6 PPOX STAT4 POMT1 XK GATA1 CYP21A2 ZIC3 NDUFS2
Column: Data_Sheet_2.docx-15-Genes_involved_in_the_panel_7
Caption: have been deposited in Leiden Open Variation Database (LOVD) (see LOVD Individual IDs in **Supplementary Table S1**)  Click here for additional data file

Genes (19): CTF1 SLC6A4 GBE1 MYOZ2 KCNJ5 SP3 FREM2 PSEN2 NDUFA11 FXN MYLK2 DLL3 BCOR KCNH2 NDUFS6 BBS4 BIN1 SMAD9 BBIP1
Column: Data_Sheet_2.docx-15-Genes_involved_in_the_panel_8
Caption: have been deposited in Leiden Open Variation Database (LOVD) (see LOVD Individual IDs in **Supplementary Table S1**)  Click here for additional data file

Genes (19): BMPR2 KCNK18 KCNE2 GCLC KAT6B PPARG PRDM6 CYP1B1 ZFPM2 PTEN CX3CR1 CYP3A5 POMK DBH SPINK1 DNAH11 WT1 NDUFB11 FOXC2
Column: Data_Sheet_2.docx-15-Genes_involved_in_the_panel_9
Caption: have been deposited in Leiden Open Variation Database (LOVD) (see LOVD Individual IDs in **Supplementary Table S1**)  Click here for additional data file

Genes (5): MT-ND2 STOX1 MT-ATP6 PRKAR1A KIF1B
Column: Data_Sheet_2.docx-16-Genes_involved_in_the_panel_1
Caption: have been deposited in Leiden Open Variation Database (LOVD) (see LOVD Individual IDs in **Supplementary Table S1**)  Click here for additional data file

Paper: PMC7677510 (part 2 of 2)
